Gene lists read by software from the paper's tables and supplementary files (Rummagene). Names were converted to human gene symbols, whatever the organism studied; row order is not kept.

Genes (8): MT-ND4, ACACA, UQCRFS1, GAPDH, SDHA, MT-ND2, HMBS, PPARA
Column: main.nxml--Gene

Paper: PMC8005814
